Paper: PMC13587516
Gene lists read by software from the paper's tables and supplementary files (Rummagene). Names were converted to human gene symbols, whatever the organism studied; row order is not kept.

Column: 13059_2026_4173_MOESM2_ESM.xlsx-Table_S5-Table_S5_Summary_Table_of_Probe_Design_Targets
Genes (10): E2F3, SYCN, CLDN3, THSD4, GLIS1, VIM, SULT1E1, CSH2, TFRC, SERPINE2

Column: 13059_2026_4173_MOESM2_ESM.xlsx-Table_S6-Unnamed_2
Genes (24): ADM, IGFBP5, TFRC, THY1, GGCT, FAR2, BPGM, ARHGDIB, SLC40A1, PEG3, CDKN1C, TFPI, PKIB, CGA, IGFBP3, MGST3, KRT18, VGLL3, AKR1B1, PAGE4, ASCL2, HSD3B1, LTBP1, HSD17B1

Column: 13059_2026_4173_MOESM2_ESM.xlsx-Table_S6-Unnamed_6
Genes (34): VGLL3, VIM, ADA, CDKN1C, CSRP2, CITED1, TGM2, ADM, FABP5, LIMD2, GNA14, PABPC1, IRX4, TOMM5, CTSL, CLDN3, PHLDA2, SLC16A1, FOXO4, NPM1, ASCL2, BRD3, DNMT3B, COL3A1, POU3F1, CAPG, PFN1, RAC3, CLDN6, NOP10, TFRC, SPATA21, ZMAT1, GLIPR2

Column: 13059_2026_4173_MOESM4_ESM.xlsx-TF_Gene_top30-Transcriptional_regulatory_network_of_stage-specific_top_30_target_genes
Genes (36): MXD3, TCF4, RXRA, MEIS1, NFE2, ETS1, SP6, ZNF354C, CDX2, OTX2, ZNF444, HOXC8, TF, IRF7, IRF1, MAZ, DLX5, GATA6, E2F1, GATA1, IRF5, GATA5, MYBL2, SNAI2, KLF5, PITX2, SOX15, NANOG, HMGA1, TFE3, HAND1, USF2, HOXB2, USF1, FLI1, SREBF2

Column: 13059_2026_4173_MOESM4_ESM.xlsx-TF_Gene_top30-Unnamed_1
Genes (747): KNTC1, SPTA1, PSMB8, ACO1, PECAM1, PSMB9, CD8A, THNSL1, PNPLA4, DCN, RNF214, GPC4, FKBP7, TMED8, DLGAP4, IDNK, IFIT5, TTC28, ANO3, NXPH2, TMEM45A, SPNS1, MT-ND4L, SOX12, ACAP3, GPD1, HERC6, FHL3, FRMD6, WNT4, RPS28, LOX, FKBP10, APOA1, LYPD3, SLC25A21, TUBGCP6, H2AJ, MYCN, ANXA6, PGAM2, ZNF165, ID1, ADGRL1, NID2, FOLR1, NEDD4, SPARC, GALNT10, PTGES2, KIF21A, RBPMS, KRT7, TCTN1, LEMD1, KIFC2, SLC48A1, SEPTIN5, ZNF653, CC2D2A, EMCN, SSBP3, RPL15, ORM1, PPFIA1, KLB, PLP2, ICE2, CFI, IDH1, TMEM134, ACTA2, EPHB6, JUNB, ATP6V0A4, LYSMD1, ADIRF, ONECUT2, CD82, PARP10, TMEM9, UBE2C, TMSB10, LHX6, GTSE1, CLDN8, BCOR, HIF3A, CCDC60, SNAP91, CAP1, BCL2L11, FLNC, NOTCH3, SLC39A14, CD14, TGFB1I1, COL4A2, AQP1, AMH, MYRIP, SQLE, DPPA2, GRIFIN, ZNF367, LRRC8C, PRR19, KIRREL1, BDKRB2, CD55, SEPTIN11, KIF9, PTP4A3, ECI1, TRIM35, TH, SLC25A10, KIF1C, MYL9, KREMEN1, BACE2, HGFAC, PTGR1, TMEM53, RNF128, CD68, TES, MT-CO3, CD37, TMEM17, LGALS3BP, RPL38, SFN, PWP2, RARRES1, MT-ND2, FBXL19, CDKN2C, ELMO1, KPNA5, CHAF1A, PLIN3, PTGS2, PFKFB3, TUBB4A, PSME1, ATP10B, GPX3, ATP1A1, ZNF142, HAUS3, MS4A1, MSRB2, TMEM218, PSAT1, FRAS1, SLC25A22, EFEMP2, STC2, SYCE2, CLN6, ITGB2, GPRC5C, ASS1, UCHL1, MX1, ABCG5, HOXB9, SLC1A1, ACAD10, ARL6IP5, RAPH1, FHIT, RAB11A, ZNF283, CA10, SLC34A2, ZC3H7B, AP2S1, IRF9, RSPO3, LHFPL2, HES1, AMN, HNRNPM, EPSTI1, FHOD1, PSMC1, MEST, GAL, CD302, B3GALNT2, MAGIX, FLRT3, GHR, DNASE1L2, HECW2, BCAM, HSF2, PIGQ, COL9A1, FADS1, DDIT4, CSN3, PRTG, MAP3K11, TTR, NUSAP1, WNT10B, MT-ND3, CCDC106, PNLDC1, ACLY, B3GNT9, LUM, RBMXL2, IL3RA, GPR146, FSCN1, RHCG, CRYBA1, RNASEK, FSTL1, CD24, RIPOR2, AICDA, VIM, PARP12, SMYD4, RAB6B, CAPG, CYP51A1, DDIT4L, ESRRA, TCF7L1, CDH11, MAP4K1, DHCR7, SAMD11, HSPB1, DRC1, NIPAL4, FXYD5, FST, SLC22A17, SERPINB8, CA8, TSPAN18, CPZ, PITX1, DNM3, SELP, SPHK1, ITGA1, MBD4, KIF22, PLAT, GAPDH, XAF1, REEP5, CARD11, SLC7A4, CEBPE, GLYCTK, PXDN, PCGF3, FURIN, TMUB2, SH3BP5L, SSX5, SERTAD1, SFR1, ERBB3, CNP, TMEM131L, DNMT3A, TCF4, RASL11B, MTFR2, SERPINH1, PRSS12, BATF2, TECR, VDAC2, DCBLD1, TMEM171, RPS27L, HBE1, CALCOCO2, STAC3, TCAF2, CSTA, DCDC2, FLVCR1, SYNGR2, BEX3, CKS2, NUDT16L1, GPX7, MTUS2, SEC61A1, PABPC4, DOK4, APOE, RAMP2, PADI2, FHL2, JAM2, KRT8, SYNPO, FABP3, ARHGDIB, B9D2, FETUB, PDE7B, RIMKLB, SIPA1L2, RPL8, TBX20, CTPS2, CD81, GALNT17, RPS12, ERBIN, SHC4, ALG10, ZBTB5, YJEFN3, MMP24, PCNA, LPIN2, EIF2B4, TRAPPC6A, RASL11A, NRBP2, ST6GALNAC1, RPL32, SNX31, CTDSPL2, CLSTN3, SCAMP5, GLI3, AEBP1, MEIS1, UBA7, B2M, RPL28, ATP13A4, NXNL2, MYOF, TPM4, LDHA, GRIA4, ENOX2, ZNF568, DUSP14, CNIH2, PACSIN1, CAMK1G, IFI27, IMPA2, SATB2, GNAT2, RUNDC3B, MARCKSL1, FTH1, DNAI4, FABP5, TMEM43, SDR39U1, CTSV, RAC2, STMN2, RRAS2, PTCH2, HPDL, MSMO1, USP18, SDR16C5, ZBP1, RIN3, TSPO, CA2, DMGDH, HAVCR2, RAPGEF4, PTDSS1, SPRY2, RCN3, GABRB2, SBSPON, HSD17B1, FLT1, PCLAF, RPLP1, DBNDD2, MFAP5, RBP4, MTCP1, CEP104, PRKD1, SLC8A3, ANO6, SYCP3, CLEC3B, PRIM1, MIS18BP1, PSME2, SERPINE3, CDH2, ANXA2, PCSK1N, SMIM29, CKAP2L, TMEM138, TMBIM6, ATP8A1, UNC13D, RPL7A, FLT3LG, DOCK6, WDR36, SCNN1B, PTPN14, EMP3, AKR1B1, TREX1, HMGCR, TUBB4B, ZNF79, RNASE6, VOPP1, PFN1, GAS2L3, IGFBP4, CDH26, CABP1, RPL37, CSRP2, CDCA2, EPB41L2, FHOD3, CNBD1, CHST7, SYBU, ACSS2, CACFD1, ZNF789, MCM6, KLK1, FGFR3, NCAPG, DPM2, P3H4, PRXL2A, RPL23, VWF, SOHLH2, DPEP1, ABCF1, PTDSS2, MTARC1, SPINK4, APRT, HEMK2, WNT5B, DDX41, GPX1, MKI67, NUCLEOLIN, HASPIN, SP110, LENG8, PITX2, KCNE1, KCND3, FBLN7, SGMS1, RPS5, PUDP, TAP2, GRAP, RNPEP, RFTN2, ASIC2, PLSCR4, CAPNS1, TTPAL, SLC24A4, FDFT1, ABCC1, KIFC3, PRDX2, NMT1, ANXA1, CCN4, MTHFD2, S100A11, ITGA7, NT5DC2, EFS, HMGCS1, TMEM253, PRM3, PSMB10, LY6G6C, GPD1L, LYPD6B, SYNDIG1L, ADGRE5, COL1A2, RPS27, PLA2G4A, ACAT2, SIRAL2, CCNE2, HS3ST3B1, HDAC11, GINS4, FBLN2, TMEM132C, RPS15A, VCAN, BPIFA1, STARD10, LGMN, COL18A1, TSPAN2, EEF1D, HEXB, ATP6V0E2, GNPTAB, ENOX1, TAP1, FMOD, RPL37A, HLF, CALML5, TMSB4X, NR1H3, SLIT2, SKAP1, COL5A1, LRRC3B, TSPAN5, BRF1, ZMYND15, NHERF2, COL1A1, RPL18, TMEM117, EPHX2, ADAMTS9, HAND1, POLN, RNF144B, RUMY1, TMEM47, MAPK3, EHBP1, PTTG1IP, HSD17B7, HCN1, PLSCR3, GJB4, GNAQ, ISG15, IGF2, CTHRC1, COL4A1, FRMD5, RAB1B, PCDH7, UAP1L1, SLC10A7, COL3A1, BEST3, NMI, CMIP, NOVA1, SYTL5, PDPN, IGFL1, GMNN, DSEL, RABGAP1L, STC1, ZNF692, ZBTB8A, POPDC3, SC5D, HEG1, ECEL1, GGT5, EGFL7, CPTP, NKD1, PHGDH, CERS3, ASAP2, RFX3, TLL1, FAM110B, KRT18, CLIC1, PLSCR2, ANKRD37, ACTG1, NKAPL, FN1, PODNL1, PLK1, NPC2, CAVIN3, SLC52A3, VIPR2, ING5, PPP1R14A, PDZD4, NAALAD2, APOA2, NKX6-2, GJB1, CLDN12, TBC1D9, RBMS1, SLC38A1, ALAS2, IDI1, BBOX1, SASH1, PCOLCE, FBLN1, COX6B1, ODC1, RAI1, PXDC1, DYNLL1, CXCL16, S100A10, LCAT, CTTNBP2, RPL36, LIMK2, TAGLN2, HIC2, CSH2, MMP2, RASGRF2, RPS29, UQCR10, MAGED2, LSS, IFITM3, PMVK, CEACAM1, GALNS, SLC25A37, ZBBX, PLAAT3, NIPBL, PNMT, N4BP3, EBF1, TPM2, FLI1, SRPK2, CDCA7L, SERPING1, MYL4, NID1, DUSP5, AREG, DDX54, NHERF1, RGS21, GBP5, NPHS2, JAM3, TOPAZ1, CXCL5, KRT19, DNASE1L3, BASP1, TUBB6, TBX15, SLC43A2, REXO2, THRB, GALM, IFI6, SCN3A, ATN1, DRC12, AHSG, PLCE1, KANK2, SLC35E4, GFOD2, DGCR2, WDR43, ESRRB, TRMO, TMEM185A, CLDN6, LIPC, KIAA0408, MRC2, LPCAT1, NCCRP1, DRC4, GRAMD1A, GMPR, MSRB3, NUP214, COLEC12, H4C11, IRX4, SPP1, RAP1B, CRIP1, CTNNAL1, DRAM1, JCAD, ZNF423, LRWD1, CPXM2, KIF26B, MT-ATP8, SLC16A9, ENO1, ATP5ME, ARMC9, TAPBP, PARP14, COL28A1, AHSP, PTK7, CAMSAP3, DSTN, TTC39A, ASCL2, SUPT4H1, DKC1, MCM3, ECT2, SRGN

Column: 13059_2026_4173_MOESM5_ESM.xlsx-gene_cluster-cluster
Genes (10): C3, C4A, C7, PLAC8, C9, C6, SUPT20H, C5, C2, C12orf57

Column: 13059_2026_4173_MOESM7_ESM.xlsx-S4-M1_and_M2_signature
Genes (12): IFI27, CD80, ISG15, NFKB1, CD86, OAS1, IRF5, TNF, PTGS2, STAT1, IL6, IL1B

Column: 13059_2026_4173_MOESM7_ESM.xlsx-S4-Unnamed_1
Genes (21): MRC1, CD163, SPP1, IL10, CSF1R, FABP5, MSR1, SLC40A1, TGFB1, LPL, MERTK, FOLR2, STAB1, TGFBI, VSIG4, IGF1, APOE, CD36, ITGAM, LYVE1, F13A1
